Paper: PMC12679183
Source: Rummagene, which extracts columns of genes from supplementary tables. Genes are given as human symbols even where the study used another organism, and not in the table's order.

Column: wjp-15-12-108867.nxml-Table_1-Gene
Genes (6): AANAT, GAPDH, NRF1, PPARGC1A, SIRT1, TFAM
